Gene lists read by software from the paper's tables and supplementary files (Rummagene). Names were converted to human gene symbols, whatever the organism studied; row order is not kept.

Genes (50): ADAMTS10, ALMS1, AR, ARL9, BTN3A2, CCDC187, CDC7, CNOT2, DENND4B, DNAH12, DNAH9, ERVW-1, FAM120B, FBXO46, GOLGA8N, GPC2, HLA-DPB1, IVD, IVL, KCNH2, KIR2DS4, KIR3DL1, KLHL33, LOC101059915, MADCAM1, MUC20, NBPF10, NBPF12, NBPF14, NBPF9, NIPA1, NOTCH2NLC, PDE4DIP, PLIN4, POTEB3, PRAMEF13, PRAMEF15, RNF19B, SCN4A, SPATA31F3, SPEM3, TBC1D3F, THAP11, TSHZ1, UNC80, WASHC2C, ZNF343, ZNF705B, ZNG1A, ZSWIM6
Column: 41531_2023_624_MOESM3_ESM.xlsx-MLi2_TRAPD_P_DOM_PD_0_05_allele-GENE
Caption: of rare variants for any single gene after correcting for multiple comparisons (Supplementary Tables 2–**4**)  Supplementary Dataset (Table 4)

Genes (51): ADAMTS10, ALMS1, AR, ARL9, BTN3A2, CCDC187, CDC7, CNOT2, DENND4B, DNAH12, DNAH9, ERVW-1, FAM120B, FBXO46, GOLGA8N, GPC2, HLA-DPB1, IVD, IVL, KCNH2, KIR2DS4, KIR3DL1, KLHL33, LOC101059915, MADCAM1, MUC20, MUC4, NBPF10, NBPF12, NBPF14, NBPF9, NIPA1, NOTCH2NLC, PDE4DIP, PLIN4, POTEB3, PRAMEF13, PRAMEF15, RNF19B, SCN4A, SPATA31F3, SPEM3, TBC1D3F, THAP11, TSHZ1, UNC80, WASHC2C, ZNF343, ZNF705B, ZNG1A, ZSWIM6
Column: 41531_2023_624_MOESM3_ESM.xlsx-MLi2_TRAPD_P_DOM_PD_0_05_allele-Gene_refGene
Caption: of rare variants for any single gene after correcting for multiple comparisons (Supplementary Tables 2–**4**)  Supplementary Dataset (Table 4)

Paper: PMC10774440
